Paper: PMC12807474
Source: Rummagene, which extracts columns of genes from supplementary tables. Genes are given as human symbols even where the study used another organism, and not in the table's order.

Column: jci-136-190928-s027.xlsx-Table_2-Unnamed_2
Genes (38): TIA1, AHSP, HPGDS, AFF3, CD38, ITGAM, PECAM1, IFNGR1, CXCR6, CD19, AQP3, BANK1, CPNE5, CD247, B2M, ICAM2, IL3RA, CD3D, BTG1, CCL5, AIF1, FCER1G, CD63, AIM2, BMP4, KLF1, AXL, CD33, CD34, CD14, CAVIN2, AHSG, CD36, ASPM, CD7, CCR7, ANXA1, CD69

Column: jci-136-190928-s027.xlsx-Table_2-Unnamed_3
Genes (42): CD4, ITGAM, ANPEP, ADAM8, CD79A, FUT4, CD8A, CD1D, IRF4, CD27, ARHGAP6, CTSS, AVP, CAV1, AHSP, CD44, KLRC1, CD33, DERL3, CD74, ALAD, IL1R1, BANK1, MCAM, CD3E, FCER1G, GZMA, CENPF, CDKN1C, FGF4, CCL5, CLU, CST7, FGFBP2, FOLR1, CCDC88A, PTPRC, IL3RA, CD3G, ALAS2, NCAM1, KDR

Column: jci-136-190928-s027.xlsx-Table_2-Unnamed_4
Genes (45): ITGA4, CD33, MKI67, GNG11, CD8B, CD79A, GZMK, VCAM1, CA1, SELL, KLRD1, ALAS2, IL32, ADPGK, BEX1, CD1D, FCN1, CD14, KIT, ALAD, KLRF1, CD79B, PROM1, CST7, FHIT, CD3G, NCAM1, DTHD1, GZMA, LIF, CADM1, FYB1, CD226, CD4, CD74, GNLY, IL3RA, PLAAT2, CTLA4, ITGAM, THY1, FCGR3A, CD38, PECAM1, ITM2C

Column: jci-136-190928-s027.xlsx-Table_2-Unnamed_5
Genes (45): CRYGD, ALAS2, CD8A, LYZ, CSF3R, G0S2, KIT, CD24, COCH, TLR2, IL7R, CLEC4C, CD22, CLSPN, LILRA4, ANP32B, CRTAM, FGFBP2, FUT4, CD44, ITGAM, RUVBL1, HBD, ANPEP, CXCR4, GZMK, GP9, GZMB, LIFR, KLRG1, ASPM, PECAM1, CD1C, CST7, KLRB1, FXYD2, CD79B, NUSAP1, ARG2, CD14, ITGAX, FCRL3, PPP1R9A, GZMA, HES4

Column: jci-136-190928-s027.xlsx-Table_2-Unnamed_6
Genes (45): PCLAF, CD244, KIT, IL3RA, CD33, KRT1, NCAM1, SPINK2, ITGB1, MNDA, HLA-DQA1, NKG7, GZMK, MZB1, APOA1, MKI67, H2AC6, PTPRC, CD63, CD69, KLRF1, IL1B, CD8B, ICAM2, CST3, CASK, MLLT3, ASPRV1, CD34, CD44, CLSPN, AQP1, LEF1, SDC1, GZMA, KLRB1, LDHB, HBM, CLEC10A, NANOG, IER5, FOXP3, GZMH, GNLY, SLC11A2

Column: jci-136-190928-s027.xlsx-Table_2-Unnamed_7
Genes (44): POU5F1, LY9, IL32, PCLAF, GZMA, NCR3, DNASE1L3, CLEC9A, NKG7, IFIT1B, TFRC, AQP1, SELL, LDHB, ATP5MC1, CTSW, ITGAX, CD3D, ENPP3, KLRG1, MSRB3, CCR3, IKZF2, LTB, AZU1, GZMK, ITGA2B, SOX4, IFITM3, ITGA2, KIT, NRGN, PTTG1, MS4A1, PROM1, CD44, NT5DC2, CD33, FUT4, CST7, LEF1, PLD4, LYZ, SPTSSB

Column: jci-136-190928-s027.xlsx-Table_2-Unnamed_8
Genes (42): CD48, KLRD1, IL4R, IL2RA, CD46, PTPRC, CLNK, SOX2, MEF2C, GNLY, CD3E, SLAMF7, TNFRSF11A, BCL11A, S100A12, MAL, HCST, NKG7, TNFRSF18, UBE2O, POU2AF1, ARG1, IL3RA, BST1, ITGAM, LYAR, LST1, LTB, RRM2, PRF1, IL7R, GAS6, PSAP, SELENBP1, NOSIP, GZMH, RALGPS2, SERPINF1, PF4, ANPEP, FCER1A, NPDC1

Column: jci-136-190928-s027.xlsx-Table_2-Unnamed_9
Genes (42): TNFRSF13B, CD52, SSPN, MYB, TMSB10, SPON2, TNFRSF4, PPBP, DNASE1L3, ICAM1, TLR2, NELL2, PRSS35, NKG7, SMPD3, CD14, MS4A1, KLRB1, CDH5, GZMB, TK1, LAIR2, MS4A7, OXNAD1, CD3G, NPR3, NOSIP, S100A9, CD81, UCP3, BLVRB, S100A8, C5AR1, HLA-DMA, PDGFRA, MAL, ITGAX, SLC4A1, STAT3, IL32, TOP2A, ASNS

Column: jci-136-190928-s027.xlsx-Table_2-Unnamed_10
Genes (36): TMCC2, ICAM1, XCL1, TPX2, SPIB, GP1BA, CCL3, PTPRC, RGS18, MCAM, SERPINA1, TEX9, BPGM, CD53, CEACAM8, S100A9, TMSB10, TNFRSF17, RGS10, CAMP, LTB, RBM24, TCL1A, HLA-DPA1, PIK3IP1, ENHO, TERT, TPT1, RTKN2, THY1, IL3RA, RALGPS2, NCOR2, NUCB2, ITGB1, KLRD1

Column: jci-136-190928-s027.xlsx-Table_2-Unnamed_11
Genes (37): CD69, ITGB3, ENPP1, SLC4A10, NKG7, B2M, TXNDC5, TYROBP, TTLL10, ITGA2B, KIT, CCL4, TPM2, TRIM58, TNFRSF13C, TCF7, XCL2, FCGR3A, TYMS, MKI67, TIGIT, TNFRSF13B, TUBB1, PTPN3, MPL, IL3RA, S100B, VCAN, YBX3, PECAM1, NR1I3, ITGB1, NCOR2, RHOC, PLVAP, HLA-DPB1, C1QTNF12

Column: jci-136-190928-s027.xlsx-Table_2-Unnamed_12
Genes (19): KIT, LY6S, CCNA2, GP1BA, CD81, HLA-DQA1, PECAM1, NKG7, IL4R, CCL3, CCR3, FCER1A, FCGR3B, IL5RA, PLAAT2, NR1I3, EXOC6, FUT4, PTPRC

Column: jci-136-190928-s027.xlsx-Table_2-Unnamed_13
Genes (17): FUT4, ITGAM, HLA-DQB1, GP1BA, CD34, CD84, PTPRC, FLT3, PCLAF, LY9, CD36, PROM1, ENG, SELE, PECAM1, KIT, NR1I4

Column: jci-136-190928-s027.xlsx-Table_2-Unnamed_14
Genes (15): FLT3, GSN, CSF3R, PRF1, MS4A1, CASP3, ITGA4, ITGB1, ITGAM, PTPRC, VCAM1, CD44, HLA-DRA, SDC1, GP9

Column: jci-136-190928-s027.xlsx-Table_2-Unnamed_15
Genes (19): CCR1, HLA-DQA1, VWF, IL3RA, KIT, ZFP42, CEACAM8, CD47, SLAMF7, ITGA4, SLAMF1, ITGAX, ITGA2B, HLA-DRB1, CSF2RA, TFRC, TOP2A, PTPRC, FUT4

Column: jci-136-190928-s027.xlsx-Table_2-Unnamed_16
Genes (16): IDO1, CXCR4, LY6S, ITGAX, ITGB3, ITGAM, SLC25A5, CDH1, CCRL2, CD55, INSR, CEACAM8, CD19, THBD, IL3RA, FCGR3A

Column: jci-136-190928-s027.xlsx-Table_2-Unnamed_17
Genes (13): NDRG2, ITGAX, TYMS, PDGFRA, LGMN, CD14, TEK, CFP, ENPP3, SIGLEC7, IL4R, LTBP1, FCGR3B

Column: jci-136-190928-s027.xlsx-Table_2-Unnamed_18
Genes (16): VCAM1, PLD4, CGA, TYROBP, FCGR3A, MED12L, PECAM1, ENTPD1, LILRA4, ICAM1, FUT4, IL5RA, CEACAM1, PTPRC, ABCB1, CD177

Column: jci-136-190928-s027.xlsx-Table_2-Unnamed_19
Genes (13): IL6R, ITGA2, PF4, SELL, NECTIN2, ABCG2, GP1BA, PPP1R14A, PTPRC, CKS2, SLC38A1, FCGR3B, CD24

Column: jci-136-190928-s027.xlsx-Table_2-Unnamed_20
Genes (11): XCR1, PLEK, SELP, CASP3, FUT4, SCN9A, IFNGR1, COX6B2, BAALC, CD33, CNBP

Column: jci-136-190928-s027.xlsx-Table_2-Unnamed_21
Genes (9): DCAF12, PRKAR2B, CEACAM1, IL3RA, SPN, CTSE, SCT, ITGA4, THY1

Column: jci-136-190928-s027.xlsx-Table_2-Unnamed_22
Genes (8): CEACAM8, DEK, ANPEP, CDCP1, EDRF1, IL3RA, RUNX1, CCR3

Column: jci-136-190928-s027.xlsx-Table_2-Unnamed_23
Genes (9): THBS1, ITGA2, EPB41, CFP, MYADM, PROM1, ITGA2B, DUT, ITGA4

Column: jci-136-190928-s027.xlsx-Table_2-Unnamed_24
Genes (7): ICAM1, EEF1G, KITLG, ITGAX, EPB41L2, THBD, ITGAM

Column: jci-136-190928-s027.xlsx-Table_2-Unnamed_25
Genes (8): EIF2S2, NCAM1, CASK, TGFB2, ACE, CLEC4D, ITGAX, EPB42

Column: jci-136-190928-s027.xlsx-Table_2-Unnamed_26
Genes (7): CLEC4E, ENG, PTPRE, PTPRC, EPOR, CDH5, SELL

Column: jci-136-190928-s027.xlsx-Table_2-Unnamed_27
Genes (8): EPOR, SELP, CEACAM5, SMAD1, ERMAP, CRP, BSG, TAF7

Column: jci-136-190928-s027.xlsx-Table_2-Unnamed_28
Genes (8): GATA2, PTPRC, ETS1, CEACAM8, SLAMF1, FUT4, CSF3R, FECH

Column: jci-136-190928-s027.xlsx-Table_2-Unnamed_29
Genes (5): CTSG, FOSB, CD151, GPR171, CSF2RA

Column: jci-136-190928-s027.xlsx-Table_2-Unnamed_30
Genes (6): CXCL2, CSF3R, GSR, GATA1, CD160, ANGPT1

Column: jci-136-190928-s027.xlsx-Table_2-Unnamed_31
Genes (7): GLRX5, CXCL8, PROCR, ITGB2, GYPA, TFRC, CXCR1

Column: jci-136-190928-s027.xlsx-Table_2-Unnamed_32
Genes (6): LILRB2, GYPB, NFE2, CXCR2, FCGR3A, GRSF1

Column: jci-136-190928-s027.xlsx-Table_2-Unnamed_33
Genes (7): TEK, NKX2-3, DEFA1, GYPA, LILRA2, GYPC, FCGR3B

Column: jci-136-190928-s027.xlsx-Table_2-Unnamed_34
Genes (5): DEFA1, LILRB1, MRC1, HHEX, FUT4

Column: jci-136-190928-s027.xlsx-Table_2-Unnamed_35
Genes (5): LILRB4, DEFA3, CD248, ICAM1, MEIS1

Column: jci-136-190928-s027.xlsx-Table_2-Unnamed_36
Genes (6): DOCK8, LYL1, IL13, TLR2, CEACAM1, HMBS

Column: jci-136-190928-s027.xlsx-Table_2-Unnamed_37
Genes (6): ELANE, ELF1, CEACAM5, CLEC4M, HBA1, HSPE1

Column: jci-136-190928-s027.xlsx-Table_2-Unnamed_38
Genes (5): HBA2, FCGR1A, IGBP1, CEACAM6, HLF

Column: jci-136-190928-s027.xlsx-Table_2-Unnamed_39
Genes (7): HBB, ENTPD1, KDR, RGS18, IL4, ISG20, FCGR3A

Column: jci-136-190928-s027.xlsx-Table_2-Unnamed_40
Genes (6): ITGB1, IL5, GP1BA, FUT4, CDH1, MYCT1

Column: jci-136-190928-s027.xlsx-Table_2-Unnamed_41
Genes (5): ADGRG1, ICAM1, HDC, CD36, KIT

Column: jci-136-190928-s027.xlsx-Table_2-Unnamed_42
Genes (5): HP, DNMT3B, KMT5A, INSR, ENTPD1

Column: jci-136-190928-s027.xlsx-Table_2-Unnamed_43
Genes (7): HBD, IL1B, MYCN, CD40, IL13, LMNB1, ITGA1

Column: jci-136-190928-s027.xlsx-Table_2-Unnamed_44
Genes (7): ARID3A, IL1R2, IL2RA, ITGA4, LMO2, HBG1, CD44

Column: jci-136-190928-s027.xlsx-Table_2-Unnamed_45
Genes (7): ITGA2B, LRP8, ITGA2, HBG2, IL4, ITGAM, ITGA5

Column: jci-136-190928-s027.xlsx-Table_2-Unnamed_46
Genes (7): MCM7, ITGAX, IL4R, ITGA6, ITGA4, GATA3, HBM

Column: jci-136-190928-s027.xlsx-Table_2-Unnamed_47
Genes (7): ITGAM, IL5, JAML, ROBO4, ICAM1, METAP2, HEMGN

Column: jci-136-190928-s027.xlsx-Table_2-Unnamed_48
Genes (7): LCN2, PITX2, ITGB3, ITGAX, HEXA, NOP10, IL6R

Column: jci-136-190928-s027.xlsx-Table_2-Unnamed_49
Genes (6): ITGAX, SELP, TXNIP, NPM1, LILRA2, LRG1

Column: jci-136-190928-s027.xlsx-Table_2-Unnamed_50
Genes (7): SELE, RUNX1, SIGLEC8, LILRB1, PCNA, HMBS, LTF

Column: jci-136-190928-s027.xlsx-Table_2-Unnamed_51
Genes (5): PTPRS, SELP, HTATSF1, PHB2, LILRB2

Column: jci-136-190928-s027.xlsx-Table_2-Unnamed_52
Genes (7): PIEZO1, ITGA4, LYST, CD81, IL4R, PTPRC, NCAM1

Column: jci-136-190928-s027.xlsx-Table_2-Unnamed_53
Genes (7): KCNN4, CD93, PRDX2, LYZ, SELL, CD44, IL6R

Column: jci-136-190928-s027.xlsx-Table_2-Unnamed_54
Genes (6): KEL, MMP8, SELP, RANBP1, GFI1, CCR3

Column: jci-136-190928-s027.xlsx-Table_2-Unnamed_55
Genes (6): SIGLEC7, KIT, RHD, CD48, COLEC11, MMP9

Column: jci-136-190928-s027.xlsx-Table_2-Unnamed_56
Genes (6): COLEC12, KLF1, HMGB3, TFRC, MPO, RPL7A

Column: jci-136-190928-s027.xlsx-Table_2-Unnamed_58
Genes (5): NCOA4, SNRPE, MYLK, ECSCR, APC

Column: jci-136-190928-s027.xlsx-Table_2-Unnamed_61
Genes (5): S1PR2, NLRP3, TAL1, G0S2, PKLR

Column: jci-136-190928-s027.xlsx-Table_2-Unnamed_62
Genes (5): S1PR4, OAS3, TFR2, PNPO, PRNP

Column: jci-136-190928-s027.xlsx-Table_2-Unnamed_63
Genes (5): TFRC, BMI1, OSM, S1PR5, RBM38

Column: jci-136-190928-s027.xlsx-Table_2-Unnamed_65
Genes (5): PILRA, ENG, UQCR11, RHD, ITGA4

Column: jci-136-190928-s027.xlsx-Table_2-Unnamed_66
Genes (5): RSAD2, USE1, ENTPD1, PRTN3, ANPEP

Column: jci-136-190928-s027.xlsx-Table_2-Unnamed_67
Genes (5): CD33, S100A8, WRN, PROCR, PSTPIP1

Column: jci-136-190928-s027.xlsx-Table_2-Unnamed_70
Genes (5): CA2, SLC25A39, FABP5, S100A4, NKX3-1

Column: jci-136-190928-s027.xlsx-Table_2-Unnamed_71
Genes (5): S100A8, SLC4A1, FABP6, NR1I3, THSD1

Column: jci-136-190928-s028.xlsx-F4G-Unnamed_0; jci-136-190928-s028.xlsx-F4H-Unnamed_0
Genes (11): HDAC4, HDAC2, HDAC8, HDAC9, HDAC5, HDAC7, HDAC11, HDAC6, HDAC1, HDAC10, HDAC3
